Paper: PMC9519755
Source: Rummagene, which extracts columns of genes from supplementary tables. Genes are given as human symbols even where the study used another organism, and not in the table's order.

Column: 41419_2022_5280_MOESM7_ESM.xlsx-annotated_peaks-replicate-1-Nearest_Ensembl
Caption: Dataset 5
Genes (575): MAN2A2 MCM9 TFDP1 PSME1 ATP6V0E2 UGT2B15 MRS2 SEMA3F GRAMD4 MYRIP CDS1 RNH1 SPEN MYH14 WNT10A GRTP1 CYSTM1 CEP131 DOP1B COBLL1 PDIK1L NPIPA8 PEX5 LBH ASS1 SALL3 SNX9 MT2A MFSD6L VAV2 CACHD1 C1QTNF8 ABTB2 TMEM62 C1orf210 ZNF367 CELF2 CLDN4 GLDC SYT8 ZNF750 DBN1 GBX2 CERK RPS6KL1 NDUFAF3 PPARA LAMA5 ATF5 AGPAT2 SAMD4A TRIM47 PRR15L RNF24 DCBLD1 CSNK1A1 NOMO3 NME3 CFAP20 LRG1 GDPD1 PABPC1L PRRT1B NPDC1 PIP5K1B PRR16 PKM EDN2 SCARF1 ADGRV1 DMXL1 CCDC192 SVIP LLGL2 AXIN2 EGLN1 TJP3 HES1 TUFT1 AGPAT3 CCDC85C RASIP1 SEMA3A ACSF3 CCDC93 KMT2A SMPD3 LRRC8B NDUFAF8 AKTIP UQCRHL GRB2 HID1 ACSM6 SLCO4A1 MED13 OVOL2 BRF1 MSANTD1 MICALL2 FOXA1 PLA2G3 GLI4 ATG4D IL15 ANO7 GSE1 HOXB9 SACK1E ILDR1 AKNAD1 MGRN1 OCLN SEC16A CANT1 C1orf159 NDC1 ZNF554 TRAF3IP2 HECTD1 ADGRB1 USP36 LNX1 STRBP SH3YL1 ITGB4 KLHL36 WRAP73 SLC6A18 B4GALNT4 NKX6-2 PTPRE SP9 MAL2 PGD CDC14B FBP1 MTA1 PKN1 FLRT1 NSMF CHD7 AMOT SERPINB1 FRMD5 SDR42E1 TRIB1 MARCHF9 MAP2K1 FKBP10 TEAD1 PRELID3A INTS9 CYBC1 ELF3 PADI2 UBXN2B GDF15 SPMIP1 SH3GL1 SOWAHB FBRSL1 SPIRE2 NUP210 TOM1L1 NPIPB6 LIPC DOK7 COQ7 DCC DRD4 SULT2B1 TRIM8 ZFYVE28 TRIT1 JMJD1C MCRIP2 EEIG1 ZSCAN16 PPM1K PRKAG2 ZNF205 GSK3A MYT1 SKIL GRB7 SLC22A23 RIMKLA TMC4 OSBPL7 BICDL1 SCNN1A EXOC6 ELF2 CXADR BHLHA9 TAF3 C11orf52 ERFL DNASE1 SLC25A51 JUP HOOK1 LRATD2 VIL1 IL17D RAB3IP GPC1 RAB40C NFATC4 SLC68A1 AP1S3 POLR2J SUSD6 SH3BGRL2 MSMP NOXA1 DAPK3 MYO7B ZFHX2 IER5L GRM4 TRPC3 PDCD2 PTGDR2 TMEM165 OTOG RAB36 ZMIZ2 JMY DMTN RASEF IKBKB CAST ESRP1 SHOX PRPH RAPGEF1 RGS12 NKD1 FOXRED2 DGKD EPS15 SLC16A3 NPTX1 NELFA SMOC2 NFIX DYRK1B PGM3 E2F2 MED16 SLC25A4 FBXO15 UCKL1 DPYSL4 MISP SLC6A7 WWC1 SEPTIN9 WDSUB1 PCLO BAG5 GCA SNX8 IL15RA ID3 NPY4R2 PLK5 CD9 C1QL2 EXOC3 RBM47 INPP4B HCN2 REPIN1 MAPK9 LBR GPR137B MYL5 PTK6 INPP5E MGAT1 CLDN7 TSNARE1 LPCAT1 GOLT1A STK24 XYLT1 ME3 TMEM80 CRTC1 FGFRL1 MARCHF2 KCNQ1 ANO10 SERPINB9 FHIT VPS26C PHLPP2 SNTB1 TXNDC12 IL17C MCAT SORT1 OSBPL5 VIPR2 BICRA ANTKMT TJP2 RPL18A TTC13 KCNT1 ARSA VPREB1 MMP15 MIEF2 PNMA6E EPPK1 ACTG1 CDH1 SH3GLB1 PTGES3 GBA1 TPSD1 CIST1 MUC6 NRARP GOLPH3 DMRTB1 CORO1A UACA MISP3 ZBTB7A SCRIB VGLL4 KLF2 NOTCH3 KLF5 COX7C PIM1 ATP10B PDE6B ATXN1 DISP2 LCN12 SIM2 ID1 ECHDC3 NSG2 FRMD1 JADE1 SLURP1 SHC2 MFSD6 HES6 EPHA2 C20orf144 NADK DCLK2 GDF2 MYO5B NACC2 FOXN1 EPCAM NBEAL2 PARD3B NPEPPS DUSP8 KDF1 KRT19 DLC1 CCND1 PARP12 ARHGEF10L ONECUT3 BCAR3 ELAPOR1 KCNJ11 FAM171A1 PPP1R37 NPIPB9 SLC12A7 MAB21L3 ZBTB7B ACTR6 NCOR2 VAPA UBE2D4 USP48 ZCCHC3 DEAF1 EPHB3 SLC47A2 ARL4A RNFT2 ZNF341 ARHGEF16 HS3ST1 TRIM2 STC2 RERE UQCRC1 UBE2J2 MNX1 PI4K2B KANK2 AGAP1 HCN4 LARGE2 GRAMD1B KDM8 PALD1 DPH7 PIM3 PRR27 METTL21A PHF21A MRPS23 DLGAP3 DMPK B3GNT2 SCAI NECAB2 RHBDL1 TM7SF2 SETD1A PADI3 MYLIP DCAF10 TXNL4A BMP8A TOB1 CKMT2 TPRN FA2H MAPK13 PMEPA1 SPRED2 SCART1 MKRN1 EMX1 KISS1R PLEC KCNK9 CIRBP SPINT2 POLRMT TSC2 TCF7 CAMKK1 BAIAP3 ZDHHC14 ADGRG1 PCBD2 GALNT7 DPP7 TSTD1 TUBB RNF223 ULK3 CYB5A SFT2D2 ASPHD2 CRELD2 TMEM184A CRAT RNF208 GAB2 QTGAL ASTL PRR14 ST14 NFIC ZSCAN25 RALGPS1 CRELD1 DAG1 RBCK1 NOMO1 SLC1A4 LSR PEX10 ADPRS AOPEP SPINK4 RNF43 TEX44 GAS2L3 GRHL3 BSPRY TIMCC TMEM250 TMEM238 THEM6 POU2F1 MBP MORN3 PCSK1 CHAC1 SEC11C LHFPL7 USP53 PHLDA1 HUNK ATAD2 MAPRE2 SSX2IP ABCA3 GADD45B SYNGR2 SAMD11 MAPK11 IRF7 MARCHF6 GET1 NUDT14 SPPL2B LRRC75A RAB19 FAAP100 ESRP2 CRB3 PAEP TRAPPC9 EIF4EBP1 MYH13 MAML3 UVSSA LARP1B HSP90AB1 ARHGEF10 SIGIRR TMEM106C TTLL10 TRMT44 CRMP1 NTSR1 LIMA1 MAP3K21 MYO5C HES4 TRAM2 MVB12B SEC23B TFAP2A IL10RB FGD4 TMEM129 NIPAL3 INSM1 SMIM3 CEP68 SEL1L3 TM7SF3 NAPRT MAP3K11 TEC PRR36 TMEM125 SLC9A2 CAPZB KSR2 GMCL1 FGF18 KLHDC4 CLIC5 PARD6B PGAM5 KRT8 OCSTAMP PICK1 CDCA7L ATP6V1C2 LRRIQ4

Column: 41419_2022_5280_MOESM7_ESM.xlsx-annotated_peaks-replicate-1-Gene_Name
Caption: Dataset 5
Genes (579): MYO5C DYRK1B TPSD1 FBXO15 CHAC1 PMEPA1 NPIPB6 RAB3IP TFDP1 TOM1L1 TUFT1 MISP TMEM129 STRBP BMP8A PKM REPIN1 DMRTB1 DGKD USP48 ESRP1 NOMO2 C1QTNF8 KLHL36 PICK1 DMPK SHC2 SNX9 KCNQ1 RHBDL1 LLGL2 MORN3 FLRT1 NBL1 TRIT1 MCRIP2 ATXN1 TXNL4A NFIC PKN1 ZFHX2 ACSM6 RAB19 JMJD1C ADPRS ZNF750 PRELID3A EPHA2 FAAP100 SVIP ULK3 PADI2 ID3 ATF5 MFSD6L SLC16A3 GAS2L3 NFIX NPIPA8 VGLL4 AOPEP DAG1 DAPK3 TM7SF3 CLDN4 SAMD4A GPR137B NOMO3 PDIK1L OCSTAMP SLC6A7 PTPRE CRELD2 CYBC1 ACTG1 MRS2 NPTX1 MAN2A2 CDCA7L SCAI ANO10 ACTR6 GRTP1 DEAF1 SKIL PIM3 POLR2J2 MYO5B DCLK2 CRAT DOK7 HUNK SPINK4 LIPC SOWAHB MISP3 THEM6 MARCHF9 HECTD1 VAPA SCRIB SMIM3 PPM1K HSP90AB1 TRMT44 NTSR1 CANT1 DBN1 FOXRED2 AMOT TRAM2 GLI4 ATP6V1C2 SORT1 MKRN1 RPL18A PRPH NPIPB9 ARHGEF10L TMC4 TRAF3IP2 FRMD1 TRAPPC9 MAB21L3 SEC16A PARP12 PTGDR2 B3GNT2 NRARP PRR14 ITGB4 KRT19 RNF208 JADE1 UBE2J2 NPDC1 UCKL1 NPEPPS ANTKMT TEC ZNF554 MYT1 CCDC192 OSBPL7 BCAR3 DPP7 PALD1 FOXN1 AKTIP RBCK1 CLIC5 AGPAT2 UBE2D4 TJP3 EXOC3 ZNF205 KRT8 POLRMT ADGRV1 HES4 TRIM2 MGAT1 PRR27 GDF15 ARHGEF16 SYNGR2 SLC68A1 MNX1 STC2 RNF223 LCN12 USP36 ZBTB7A TMEM80 GPC1 UGT2B15 GAB2 PARD3B PIM1 GMCL1 FRMD5 MED16 ZMIZ2 MAPRE2 SPIRE2 SIM2 FGD4 KDF1 MICALL2 IER5L ARHGEF10 C11orf52 NME3 IL15 MAPK11 HES1 TM7SF2 RNH1 SEMA3F PHF21A DRD4 QTGAL ME3 KSR2 PGAM5 MMP15 PCLO LBR TRPC3 KCNK9 SLC1A4 B4GALNT4 AP1S3 PI4K2B HOXB9 STK24 SEMA3A SUSD6 GALNT7 GRM4 CCND1 LARP1B SPRED2 LRRIQ4 CHD7 KISS1R SEC11C APOBEC3A_B EPHB3 MAP3K21 GBX2 CIRBP SNX8 WNT10A KDM8 UBXN2B RGS12 TCF7 BSPRY KCNJ11 EPPK1 ST14 KLHDC4 CYB5A GRAMD4 VPS26C ARL4A DMTN IL10RB SDR42E1 LARGE2 WDSUB1 BRF1 DOP1B MAPK9 EDN2 HOOK1 CYSTM1 GDPD1 TTC13 RAB36 SFT2D2 HID1 IL15RA DMXL1 DPYSL4 PHLPP2 MGRN1 FOXA1 GCA DPH7 CSNK1A1 PRR15L PLA2G3 KMT2A ASS1 FA2H TJP2 PADI3 MSMP SHOX TXNDC12 AKNAD1 HS3ST1 ZNF367 XYLT1 ZBTB7B ZDHHC14 TRIM8 NFATC4 JMY MAP2K1 ABCA3 LRRC8B PPARA MT2A DUSP8 GOLPH3 RNF24 CEP131 CERK NAPRT BICDL1 ARSA PEX10 C1QL2 TOB1 PCBD2 WRAP73 NDC1 PPP1R37 CCDC85C PSME1 NELFA CELF2 MUC6 SEL1L3 IKBKB TMEM62 JUP ATAD2 NSG2 WWC1 POLR2J3 SPMIP1 MBP ASTL CRB3 SMOC2 BICRA SLC6A18 ID1 CLDN7 GSK3A EGLN1 PCSK1 CKMT2 CRMP1 TRIB1 BAG5 NOMO1 PLK5 MAPK13 SH3YL1 MCM9 UQCRHL DCBLD1 SH3GL1 ASPHD2 TAF3 EXOC6 GSE1 NDUFAF3 SAMD11 FHIT LPCAT1 NBEAL2 SERPINB1 TMEM125 GET1 OVOL2 TRIM47 ZNF341 LIMA1 EPCAM COX7C MAP3K11 OTOG ANO7 SACK1E MIEF2 FBP1 LRATD2 MARCHF2 SLC22A23 SYT8 SPEN KANK2 PDE6B CD9 RAPGEF1 MARCHF6 VPREB1 CCDC93 TSTD1 SP9 FKBP10 AHRR GLDC PTGES3 METTL21A RERE RPS6KL1 IRF7 LBH MYL5 ELAPOR1 POLR2J MYH14 MYO7B LRRC75A MAML3 ILDR1 ZFYVE28 SLC47A2 NOXA1 MCAT VIL1 INSM1 TEX44 PTK6 PAEP UACA MED13 ELF2 TSC2 NUDT14 DCAF10 KLF2 GRHL3 OCLN OSBPL5 SH3GLB1 LHFPL7 KCNT1 CFAP20 SLC12A7 RALGPS1 CDH1 COQ7 C1orf159 MYH13 PEX5 RBM47 NECAB2 ZSCAN16 GADD45B PARD6B PGM3 GRAMD1B MYLIP UQCRC1 PIP5K1B SLC25A4 RASEF ATG4D PRR36 EMX1 HCN2 TMEM184A LSR GRB2 CORO1A FBRSL1 SEC23B GDF2 ZSCAN25 EEIG1 C20orf144 CRTC1 TMEM238 SERPINB9 GRB7 ECHDC3 INPP5E SLURP1 CAMKK1 MVB12B IL17D DCC DNASE1 SSX2IP TPRN SCART1 CAST AGAP1 PDCD2 RAB40C RASIP1 CRELD1 ABTB2 NACC2 SEPTIN9 PRRT1B INTS9 CDS1 CXADR CDC14B ESRP2 ADGRG1 NKX6-2 TUBB ZCCHC3 MTA1 GOLT1A TSNARE1 NDUFAF8 NADK RIMKLA SPINT2 FGF18 TEAD1 C1orf210 COBLL1 PLEC DLGAP3 LRG1 MAL2 FGFRL1 SNTB1 TMEM106C ELF3 CACHD1 LNX1 ONECUT3 NPY4R2 IL17C ACSF3 KLF5 RNF43 BAIAP3 DISP2 TTLL10 E2F2 SALL3 TMEM165 SPPL2B NSMF SMPD3 EPS15 SH3BGRL2 VAV2 NIPAL3 SCARF1 SULT2B1 PNMA6E MSANTD1 TFAP2A HES6 VIPR2 PGD BHLHA9 AXIN2 DLC1 ATP10B TMEM250 NUP210 PRKAG2 INPP4B SLC9A2 SCNN1A POU2F1 SLC25A51 SLCO4A1 FAM171A1 USP53 SETD1A EIF4EBP1 GBA1 AGPAT3 NCOR2 SIGIRR LAMA5 ATP6V0E2 NKD1 RNFT2 ADGRB1 MYRIP UVSSA HCN4 PABPC1L NOTCH3 MRPS23 MFSD6 TIMCC CEP68 PRR16 CAPZB PHLDA1

Column: 41419_2022_5280_MOESM7_ESM.xlsx-annotated_peaks-replicate-2-Nearest_Ensembl
Caption: Dataset 5
Genes (938): WASF2 RBM20 CEP68 FBRSL1 SSH3 NBEAL2 PRR5 CHAC1 RASGRP1 RHOF EML5 ATXN1 INSIG1 MYB NFKBIA HAGH HSPB1 OVOL2 EEF1A2 TTYH3 ERFL GRAMD1B CCDC93 PHYHIP EPHB3 PRR27 AKTIP SH3GLB1 TNFRSF14 SLC16A3 TRIM2 FBXO15 DCBLD1 SPATA2L NADK FRMD1 PMEPA1 LRG1 NPIPA8 TMCC2 GSK3A MAB21L3 RNF43 FUT1 GPRIN3 GOLT1A TMEM250 KLHDC4 GRAMD4 MGAT1 PRR36 CBFA2T2 PIM3 GALNT7 UBE2J2 ARHGEF10L LRRIQ4 PRPH ULK3 CCDC85C NTNG2 EXOC6 TJP3 MYO5C MARCHF9 BBC3 GRB7 ZNF750 MCF2L FGFRL1 PPP1R35 ZFYVE28 SLC22A23 SPTAN1 COL20A1 PLEKHH1 TMEM80 RALGPS1 TUFT1 SLC6A7 USP36 FLRT1 PIP5K1B MAL2 NACC2 CALML5 SLC25A22 C11orf52 RNF223 FSCB MNX1 KCNT1 SHB IL10RB PIK3C2B CYBC1 TIPE1 MAPK9 KLHL36 GSX1 FNDC3B ATP8B2 KANK2 LDHAL6A RTKN2 WSCD1 R3HCC1 PADI2 PRR15L ORC4 DUSP6 MBP TLR5 SEPTIN9 EXOC3L4 TAF3 CLDN4 FAIM2 PSD LPCAT1 ETS2 ATG4D GPA33 MRPS10 FABP7 JADE1 PDE9A BRD3 ADAM8 NKD1 DOK7 ERCC1 TMEM210 C20orf144 SPINK4 SPRY1 SP8 NFIX CAST APC2 OCLN PLA2G3 DRD4 DENND3 MSANTD1 FGF9 KDM2A DPH7 ZSCAN16 H4C2 ARFGEF3 H1-0 ABHD2 EHD1 C1QL2 SLCO4A1 DPP7 CKMT2 ABCA3 LOC102723996 BUB1B CRB3 COX17 TMED10 IFRD2 NID1 UPK3A OSBPL5 TFAP2A ATF5 AHR MISP INSM1 CORO1A KSR1 RGS3 GDF15 STK24 TTLL10 SREBF1 SLC12A7 ADAP1 FGD4 EGLN1 FA2H TLCD1 OTUD4 LRRC8D TEX44 SEMA3F NCKIPSD USP48 ATAD2 PLK5 ADGRG1 EPHA2 RASEF PPP1R9A ESRP2 NDUFAF8 CANT1 UCKL1 RALB BSPRY RBM47 WRAP73 TMEM88 JUP PLEKHG5 TRIM8 MRPS23 TPSD1 ANKHD1-EIF4EBP3 CADPS2 RNFT2 GMCL1 LIPT1 DGKD ELF3 NOS1AP CIROZ MCRIP1 LRRK1 MIA2 SYBU SYK CHPF ASTL ZBTB7A SSX2IP SCN7A C7orf57 VAV2 LBR SPTBN1 NOTCH3 CPT1A KLHL30 TRIM37 MED13 MKNK2 CYFIP2 LTBP3 TRAPPC8 SLC68A1 TP73 MYH14 PRELID3A UBE2D4 LTBP2 KISS1R TLCD4-RWDD3 GAB2 IGSF9B NCOR2 ZFHX3 CMTM5 ANKS3 ARHGEF16 FAT1 MORN3 RPL18A PUS1 SH3BGRL2 PMP22 KRT18 ILDR1 B4GALT5 ASS1 VIL1 SULT2B1 ACTG1 SORT1 SLC9A3 BCAR3 KANSL1 GAS6 PDXK LHFPL7 TMEM45B PAQR8 ERAP1 DPYSL4 BTC NPY4R2 GRHL3 SLC6A18 UQCRHL CACHD1 ITGB4 THRA ACTR2 TPRN MYH13 KDF1 NUF2 PTPN21 PKN1 MEOX1 ALDH2 SH3GL1 CPEB2 CEP131 MTA1 OSBPL2 F7 TMEM82 HES1 TJP2 BHLHE40 LSR FGFBP1 JPT2 POU2F1 RNF208 PARP12 SKIL RAB17 PLXNA1 RGMB GFOD1 TMC4 ANTKMT DMRTB1 TCF20 TPD52 SMOX FOXS1 SPEN SGPP2 FRMD5 CFAP298 NPIPB6 RNH1 INTS9 CIRBP PPARGC1B NOXA1 MT2A RPL36 ARHGAP45 TRIM15 TRAF3IP2 JDP2 F11R PICK1 SP9 TCF7 CD82 IL17D ETV4 PEX5 HID1 DMXL1 C1QTNF8 DEGS2 RASSF7 BHLHA9 NPIPB9 MED16 ASCL5 BICDL1 SCRIB FGF1 GRB2 WTAP C6orf132 TNRC6B CCDC192 CREBBP AIFM3 HSD3B7 TMEM87B MYCL LRRC24 SCARF1 ADGRV1 REPIN1 TMEM185B MCCC1 AFTPH IL20RA LARP1B KRT80 SLC25A34 MIF4GD PEX10 BUD13 MUC4 UGT2B28 CLIC5 PNMA6E BIN1 ZDHHC21 PADI3 ZMIZ2 METTL21A VGLL4 SIM2 TCIM ZNF48 ZFP36L2 FAM120B GPX2 SNX8 TET3 CTRC ADPRS LIPC DMPK MLLT6 B3GNT2 BAIAP3 MGRN1 SLC25A19 LCN12 WBP2 UACA DHX30 SYNGR2 ZNF491 NSFL1C SHTN1 MCM9 DIPK2A LRATD2 PAEP INPP4B PGBDF HNF1B SPMIP1 FAM171A1 MMP17 TSC2 MRS2 PSME1 TM7SF2 LNX1 PROSER1 AKNAD1 TRIT1 IL15 ABLIM2 KMT5B MFSD2A SH3YL1 KLK3 ASXL3 HES6 KDM4B NKX6-2 DPEP1 TUBB2B SNAI1 GAS2L3 FKBP10 ZFAND6 ENPP5 WNT10A PRKAG2 NFATC4 FOSL1 EFNA4 C9orf152 DOP1B EBI3 TESC HES5 P2RY11 FRA10AC1 DGKQ ACSM6 NPEPPS FAM174B C14orf180 PCGF5 VAC14 KSR2 UNC93B1 CCDC85A TSHZ2 MARK2 DLGAP3 NME3 FIBCD1 ACSF3 THBS2 ECT2 MSMP KRT19 CAMK2B GCA FBXL14 NCAPG2 CCND1 LBH SSTR5 CLDN7 ARHGAP29 NIPAL3 TNRC18 CDRT15 OSBPL7 GADD45A NOTCH2NLA HOXB9 SPIRE2 SCAI FZD6 SNX9 NUP210 PPFIA1 SATB1 ADGRB1 MMAB DCLK2 CELF2 NEDD4L CRELD2 SSBP3 LARGE2 TGDS B4GALNT4 CALM1 MAPK13 PIP4P1 SMPD3 NPTX1 AIG1 SEMA3A LRRC8B GDF2 CEACAM16 TRAPPC11 BICD1 MARCHF6 TSGA10 OTOG SPTBN2 GLDC SYT8 NDC1 FBP1 PRR16 TNFRSF25 VPS26C ODC1 C1orf115 ID3 BMP8A MFSD6L PODXL WWC1 UCHL5 SAPCD2 STK11 EXOC3 NOMO1 PKM ZFHX2 TANC1 WDR11 PGM3 PHLDA3 UBXN11 PIWIL1 PRKCZ PFKFB4 FOXK2 C1orf159 ATP10B NUAK2 IL15RA BAIAP2L1 GRM4 ZNF524 CCDC179 ZNF341 CARD8 BICRA ZNF554 AGPAT2 UBE2D2 NECAB2 EIF4EBP1 LMO7 EHF TSNARE1 FOXA1 MST1R VPREB1 TOM1L1 TFRC PTP4A3 MPP3 CCDC183 MTMR10 DSP PABPC1L ATP2C2 IFI6 XYLT1 PROX1 PRRT1B FTH1 ARHGEF1 DCTD ANKRD18A SETX PPARA STC2 ZCCHC3 DBN1 SCART1 DAPK3 PRKAB1 TMEM106C PDCD2 BRD1 GADD45B SHC2 NDUFAF3 PPM1K SLC25A51 FBXO25 CERK MMP15 TRIP12 AKAP9 IRS2 PARD3B TMEM165 TFDP1 SEC16A CXCL16 SNRK RHBDL1 UGT2B15 CIZ1 PARD6B SRCIN1 VAPA MYRIP TXNDC12 TRMT44 TRAPPC9 GPR137B RABEP2 TRAF4 NOMO3 PAWR UBXN2B INTU PIP5KL1 DYRK1B PGD NT5DC4 ARL4A CCPG1 CCNJ HSD17B8 H3C14 TXNL4A OSGIN2 PCYOX1L MYT1 WDR24 CXADR HECTD1 ZBTB7B CRACR2B CCDC196 ST18 HSP90AA1 LRRC75A SERPINB1 MAN2A2 STAMBPL1 WDSUB1 RMND5B CDH15 MYL5 CNNM3 HGFAC ACTR6 ERGIC1 GPR37L1 PLEC UVSSA ZNF778 TMEM125 EPS15 TBC1D14 SFT2D2 TRIB1 GPR160 DNAJC5 NUDT8 NUDT14 EPCAM INCENP LAMA5 ITGA3 PDGFB AQP7 TERT CUEDC1 SEL1L3 PPP1R37 MANSC4 FHIT ATP6V1C2 EFNB2 SLC6A20 EEIG1 GPC1 PTK6 PHLPP2 NSMF RAB5IF DEAF1 RAB3IP SERPINB9 COQ7 NFIA ZNF653 TIMM44 ALOXE3 PRR14 POC1B GLI4 HIRIP3 AGPAT3 MAML3 CHD7 PCSK1 SOST HCN4 SMIM3 TSTD1 CHRNA4 P3R3URF-PIK3R3 SRSF8 PEX1 SMIM5 MCAT CDS1 SNTB1 PSEN2 WT1 SCAMP2 STUM NSG2 MICB DNAJB12 CFAP92 CYP2J2 SLC17A5 ZNF225 DTWD1 HOOK1 PTPRE SACK1E PGAP4 PRDX5 TSN LNPEP PPP1R26 AXIN2 MAB21L4 KDELR2 TEAD1 FOXN1 TRAM2 SYT15 RBCK1 ABCA7 PALD1 APRT MINK1 AGAP1 ASPHD2 CARHSP1 ESRP1 ULK4 TMEM129 HES4 TMEM184A C1orf210 SHQ1 SLURP1 ARID3A RAB40C SEC11C DENND4C GSE1 KDM8 FBLIM1 CAPZB PAG1 DUSP8 RND1 ARHGEF10 EPB41 IRF7 CDH1 SAMD10 KCNJ11 MAPK11 LRRC37A3 EPPK1 ABR ME3 CFAP20 ID1 GOLPH3 DPY19L4 CBR3 AP1S3 STRBP FZR1 BAG5 LLGL2 CLDN3 FOXP2 QTGAL PDF TTC13 FAM111A MAPRE2 CDKN1C PDE6B MAP3K21 ZSCAN25 SMOC2 KLF2 POLRMT KRT8 SLC5A1 LIPG SCRN3 MTUS1 METRNL DAGLA LCN10 BCL7B VWDE CRELD1 P4HTM JTB NCF1 DAG1 TRIM62 MKRN1 ONECUT3 IL17C EMP2 MFSD6 DNASE1L2 NELFA CITED2 CSNK1E DISP2 CIST1 TRPC3 TUBB4B IER5L TUBB GRTP1 HOPX MAP7 PRR15 PHLDA1 RERE NPDC1 PLXNA2 PGAM5 TMEM238 ARC IRAK1BP1 CTC1 C15orf62 ASPG MYO5B SPINT2 GRHL2 PLPP2 EMX1 PXDN LIMA1 SIGIRR MYEOV DDAH1 STAT5A CAMTA2 PDLIM2 MAP3K11 SIRT7 TM7SF3 ALCAM ACAD9 CDCA7L NAPRT KCNQ1 ZNF367 CRTC1 SPPL2B CDC14B ST14 CYB5A ATP1B1 SLC25A4 MAP1S SQSTM1 RPS19BP1 RGS12 CEACAM6 ZDHHC14 AK1 VEGFA PLEKHG4B ENTPD8 MICALL2 MRPL38 ANO7 HUNK ANK1 CFAP46 KMT2A ZFP64 LMTK3 SLC22A31 AXIN1 KLF5 SEMA3G THEM6 SCYL1 JMJD1C

Column: 41419_2022_5280_MOESM7_ESM.xlsx-annotated_peaks-replicate-2-Gene_Name
Caption: Dataset 5
Genes (944): PTK6 CEACAM6 TSNARE1 KLHDC4 ARC LDHAL6A EPCAM MAB21L3 NID1 P3R3URF-PIK3R3 HID1 SIM2 GADD45B P4HTM ATP10B CFAP46 CAMTA2 ME3 ETV4 PDE9A SCART1 DPH7 MBP MARCHF6 ANTKMT NADK BCAR3 HNF1B OSBPL2 MFSD2A UCHL5 CDRT15 ZDHHC21 DPP7 NUDT8 SCAMP2 GLDC CITED2 C1orf115 DNAJB12 SPTAN1 BUB1B ABLIM2 TBC1D14 ALCAM THRA TFRC CACHD1 SHQ1 PCSK1 NECAB2 AQP7 GRTP1 PTP4A3 NSFL1C ORC4 UACA VAC14 SPTBN1 ALDH2 CYFIP2 PPARA COQ7 SLC17A5 MCRIP1 JADE1 NBL1 MYO5C NT5DC4 KLHL36 AP1S3 FOXP2 PSME1 PIP5KL1 PLPP2 SHB TMEM87B CCDC183 KLK3 COL20A1 SETX CAMK2B SSTR5 NOS1AP PICK1 CRACR2B MARK2 TRAPPC11 PTPRE OSBPL7 OTOG HSD3B7 HSPB1 GRM4 NPIPB6 SLC25A19 ERGIC1 PLEKHG4B HIRIP3 RGS12 CCDC179 MED13 TNFRSF25 AGPAT3 MRPS10 NPDC1 PPARGC1B MIA2 SSBP3 FGF1 FOXS1 AGAP1 LIPT1 MANSC4 PAQR8 PRR5 HOXB9 CD82 ACSF3 MYRIP DISP2 UGT2B15 ZFHX2 MMP17 AKNAD1 LTBP2 SPEN SLC22A23 H3C14 SYBU FBXO15 CARD8 AKTIP B4GALT5 MYCL CCDC93 GRB2 C14orf180 TLR5 ASTL BBC3 BHLHE40 PAG1 SREBF1 TXNL4A C15orf62 TGDS NELFA CFAP20 MRS2 KDF1 TSTD1 NUDT14 STAT5A FAM171A1 TMED10 DGKD EEIG1 TSGA10 TMEM210 DAGLA NTNG2 WDSUB1 RNF43 FAT1 SNX9 MKRN1 SNTB1 PRR15L LBH ACAD9 CCDC85A CDH1 TSN SMIM3 CFAP298 SMOC2 JUP REPIN1 CLDN3 PPFIA1 UBXN2B CHAC1 SIGIRR FBXO25 KMT5B PSEN2 ANKS3 KSR2 CCDC85C DMPK SMOX ENPP5 MRPL38 PPP1R35 RND1 SHC2 SH3YL1 DNAJC5 CRB3 CCDC192 CAPZB TJP3 GRAMD4 GDF2 PLEKHG5 KANK2 PDF TRIP12 CALM1 FZD6 FGFBP1 TIMM44 ABCA3 FRA10AC1 RPS19BP1 PLA2G3 FBXL14 RBM47 B4GALNT4 MICB CCPG1 ZNF48 PROX1 TRIB1 WDR24 GRHL2 PMEPA1 SERPINB1 MCAT SIRT7 DUSP6 MAP3K11 NDUFAF8 SEC11C TUBB2B POLRMT SLC5A1 WT1 HSP90AA1 BMP8A RGMB ATXN1 ANO7 PADI3 ZNF367 MYO5B NPIPB9 PGBDF WWC1 VPREB1 SPINT2 PDCD2 C1QL2 ARHGEF1 SSH3 CREBBP CHRNA4 ESRP1 ADGRB1 NFKBIA LRRIQ4 SCRN3 SEMA3F MGRN1 RALGPS1 NOMO3 TRAF3IP2 ATP1B1 IL17D MAPRE2 BAG5 LNPEP DBN1 MARCHF9 NIPAL3 PLXNA1 CXCL16 METTL21A FIBCD1 SULT2B1 MKNK2 SCRIB CRELD2 GRAMD1B ATP2C2 RNF223 FAM111A PHLDA1 FLRT1 MMP15 MT2A FSCB FOXA1 ADAM8 LCN12 ADGRG1 RHBDL1 FRMD5 CTC1 ABCA7 SLC16A3 LBR CEP68 DPEP1 IFI6 KCNT1 SCAI FUT1 ZFAND6 SORT1 ONECUT3 ST14 IL15 NCAPG2 TP73 NAPRT RERE SMIM38 ZFP64 FABP7 CUEDC1 ILDR1 FGF9 CYP2J2 EPHA2 CRTC1 PEX5 APRT ESRP2 NPEPPS CDCA7L KRT8 IL17C BRD1 RASGRP1 ADGRV1 GCA PHLPP2 THBS2 TMEM184A IRS2 LRRC75A MAN2A2 GPC1 TRAM2 TMCC2 PABPC1L TRIM2 EFNB2 POLR2J3 BICDL1 SLC9A3 USP36 NFIX ADPRS ATAD2 BRD3 NBEAL2 SFT2D2 RASSF7 TEX44 ODC1 GPR37L1 NCKIPSD LRATD2 SLC22A31 MAP1S CEP131 PPP1R26 UBE2D4 MYT1 UPK3A FA2H TIPE1 DENND3 KANSL1 CALML5 PDGFB WDR11 SNAI1 SSX2IP RNH1 OSBPL5 TUBB4B TMEM82 FBLIM1 WNT10A THEM6 KCNJ11 PPP1R37 CPT1A ASS1 BUD13 HOPX SH3GL1 ZBTB7A ETS2 GFOD1 TLCD1 SPRY1 STRBP VAPA CYB5A CAST FZR1 PDE6B LIPC DIPK2A OTUD4 LRRK1 CTRC SCO2 UNC93B1 TFDP1 NCF1 SYK PRKCZ MMAB EXOC6 INTU INPP4B EPB41 ARHGEF16 KDELR2 JTB SPIRE2 MUC4 PGD GALNT7 TMEM129 MFSD6 GAS2L3 MIF4GD SOST AXIN2 GPRIN3 AFTPH IFRD2 EMP2 TCF7 TM7SF3 LIMA1 BICRA SPINK4 TOM1L1 HES1 TPRN CLDN4 IL20RA CPEB2 NKD1 H4C2 SKIL SAPCD2 COX17 HAGH SRSF8 RPL18A PGM3 POC1B CLDN7 FAM174B SH3BGRL2 EHD1 VAV2 PTPN21 MORN3 GLI4 UVSSA MTMR10 SPATA2L PNMA6E PRDX5 LRRC8D FOSL1 PARP12 GSX1 AHR ERCC1 INSM1 DCTD SCN7A PLXNA2 UBE2J2 PFKFB4 LOC102723996 MAB21L4 MCCC1 APC2 MED16 NFIA SLC25A22 PPM1K ANK1 PHLDA3 ARL4A MYEOV PAWR SLC6A18 LARGE2 TXNDC12 WTAP LRRC8B LHFPL7 PLEC SLCO4A1 CDS1 USP48 TAF3 VGLL4 KMT2A PLEKHH1 TNFRSF14 STK11 TET3 DAG1 ZSCAN25 ZNF653 KLF2 EPHB3 CIZ1 GADD45A NEDD4L ZSCAN16 PIM3 PSD ATF5 PKN1 SCARF1 LRRC24 RNFT2 DNASE1L2 NDUFAF3 TFAP2A IER5L MTUS1 NOTCH2NLA CHPF VPS26C RAB17 CCDC196 DEAF1 ZNF491 GRB7 CXADR PRR16 MSMP VEGFA DGKQ DMRTB1 SPTBN2 ECT2 PCYOX1L MYL5 TMEM106C PLK5 KDM2A ACSM6 FGD4 VIL1 ATG4D MLLT6 PRKAB1 TRIT1 PGAP4 PODXL DYRK1B RNF208 KRT19 C7orf57 PROSER1 AGPAT2 SLC68A1 GOLPH3 PALD1 RMND5B VWDE CDC14B ABHD2 ZMIZ2 TTYH3 UBE2D2 PADI2 PIK3C2B KISS1R INCENP UCKL1 RBM20 HES4 QTGAL KLF5 PRR14 C1orf210 KDM8 CERK MSANTD1 TNRC6B TUFT1 TMEM250 LCN10 SLC6A7 DOP1B SP9 ZFYVE28 TMEM125 SERPINB9 FGFRL1 DEGS2 ADAP1 IRAK1BP1 MAP7 MCM9 MAPK13 TRIM8 EEF1A2 CRELD1 C9orf152 MEOX1 RAB5IF STUM CADPS2 EFNA4 EXOC3 HECTD1 PHYHIP DLGAP3 CBFA2T2 TRPC3 PRR36 TANC1 NOXA1 RALB SCYL1 PRKAG2 ACTR6 SEMA3G MAPK11 ENTPD8 DRD4 WRAP73 ZNF225 JDP2 CCNJ SP8 CLIC5 TRAPPC8 OCLN PRR15 STC2 AXIN1 TJP2 EPS15 SH3GLB1 FKBP10 ST18 GDF15 LNX1 GPA33 ATP8B2 ZDHHC14 TMEM88 MAPK9 TSHZ2 BSPRY ABR MGAT1 DCLK2 SMIM5 HUNK TTC13 WASF2 TPSD1 NSMF SAMD10 UQCRHL ATP6V1C2 POLR2J2 WSCD1 ARHGAP45 RHOF MYH13 BAIAP2L1 CHD7 MYH14 NUF2 ZBTB7B RBCK1 DAPK3 PRPH P2RY11 RTKN2 SNX8 PKM SEMA3A CIRBP TRIM15 JMJD1C NDC1 ULK4 NCOR2 FOXK2 RAB40C PIP5K1B LMTK3 AKAP9 TMEM238 KDM4B ASPHD2 MAP3K21 PARD3B MAML3 EGLN1 OSGIN2 NME3 DPYSL4 CEACAM16 RABEP2 ANKRD18A UGT2B28 NPTX1 BICD1 BHLHA9 CIROZ SLURP1 TNRC18 FNDC3B DENND4C TM7SF2 TRMT44 SPPL2B TMC4 ARHGAP29 B3GNT2 ITGB4 NUAK2 ZCCHC3 CORO1A BTC MNX1 NOTCH3 MYB ACTR2 SPMIP1 DPY19L4 METRNL SRCIN1 WBP2 DMXL1 TESC MISP ARFGEF3 CYBC1 SMPD3 NUP210 POU2F1 PRELID3A F11R FBRSL1 SACK1E ARHGEF10L LTBP3 F7 NSG2 HES6 C20orf144 TRAF4 NPIPA8 DOK7 IL15RA SLC25A4 SQSTM1 R3HCC1 PDXK SYT15 EPPK1 RAB3IP ULK3 INTS9 ZFP36L2 NACC2 HSD17B8 LLGL2 TCF20 SLC6A20 GRHL3 STAMBPL1 LIPG C1QTNF8 SNRK SLC25A51 ARHGEF10 BIN1 TRAPPC9 RPL36 LMO7 CDH15 MRPS23 PEX1 PPP1R9A RGS3 SEPTIN9 FRMD1 LRG1 TPD52 NFATC4 PCGF5 KRT18 SLC25A34 LPCAT1 MFSD6L DCBLD1 TLCD4-RWDD3 EML5 ASPG MCF2L PRRT1B DSP CMTM5 EIF4EBP1 IRF7 GPX2 DDAH1 GAS6 FBP1 MICALL2 PRR27 FOXN1 PDLIM2 TTLL10 TMEM80 LSR ACTG1 SGPP2 ID3 KRT80 SEL1L3 PAEP MTA1 EHF HOOK1 GPR137B GPR160 IL10RB NPY4R2 CANT1 PEX10 HGFAC TMEM185B XYLT1 SEC16A OVOL2 BAIAP3 ASCL5 MST1R ZNF778 SYNGR2 EMX1 JPT2 KSR1 FAIM2 CCND1 SATB1 ZNF341 TCIM LAMA5 EBI3 SLC12A7 TSC2 LARP1B C1orf159 ANKHD1-EIF4EBP3 CSNK1E TRIM62 ZFHX3 PIP4P1 AK1 AHRR IGSF9B NOMO1 GSK3A FTH1 FHIT C6orf132 TMEM165 APOBEC3A_B ZNF750 NKX6-2 ASXL3 HES5 TEAD1 KCNQ1 ERAP1 PUS1 ARID3A DHX30 MAL2 MINK1 PMP22 PIWIL1 DUSP8 CNNM3 CDKN1C NOMO2 UBXN11 ITGA3 CELF2 ELF3 KLHL30 INSIG1 TUBB PXDN EXOC3L4 LRRC37A3 CKMT2 CBR3 GOLT1A ID1 SHTN1 AIFM3 CFAP92 GAB2 BCL7B TERT ZNF524 RASEF TRIM37 H1-0 HCN4 C11orf52 STK24 GSE1 ZNF554 PGAM5 CARHSP1 MPP3 SYT8 AIG1 FAM120B TMEM45B ALOXE3 GMCL1 PARD6B DTWD1

Column: 41419_2022_5280_MOESM7_ESM.xlsx-Overlap-Gene_name
Caption: Dataset 5
Genes (487): TMEM125 TRIM8 RASEF AGPAT3 MNX1 MORN3 OSBPL5 SLCO4A1 NBEAL2 DEAF1 RGS12 MCAT KCNJ11 DCBLD1 KANK2 FLRT1 ADPRS VAPA PAEP PRR36 HCN4 MED16 HES4 PRELID3A FOXA1 CDS1 CCDC85C CELF2 VAV2 ACSF3 TEAD1 UCKL1 LLGL2 ZNF750 SEPTIN9 BAG5 ARHGEF10L RNF43 EGLN1 IL10RB ZSCAN25 BICRA REPIN1 MISP LARP1B NKX6-2 SERPINB9 SMIM3 XYLT1 AP1S3 VGLL4 CLIC5 OSBPL7 RPL18A NDUFAF3 CIRBP IL15 JADE1 MYO5C TJP3 NME3 DPH7 ESRP2 CHAC1 C1QTNF8 PEX5 MARCHF9 KLHDC4 SACK1E CDCA7L PRRT1B UVSSA ZFHX2 MAB21L3 SKIL ACSM6 PRR16 CEP131 PRR14 PIM3 NKD1 EPHA2 RHBDL1 KCNQ1 LARGE2 TMEM238 GOLT1A RBM47 FRMD5 ARL4A ILDR1 RERE APOBEC3A_B NPY4R2 HES6 DUSP8 STC2 KRT8 SORT1 ADGRG1 AKTIP RNH1 GDF15 INPP4B GRAMD1B MGRN1 BHLHA9 DLGAP3 MFSD6L HOOK1 GRHL3 MRS2 HECTD1 TOM1L1 DMPK POU2F1 INSM1 ST14 EPCAM TMEM250 SCAI CCDC192 KCNT1 NACC2 ADGRV1 FBXO15 PHLDA1 NIPAL3 SHC2 CYB5A TRIB1 MBP AGAP1 PIP5K1B PHLPP2 DRD4 LBH MYL5 DOK7 DCLK2 LNX1 TPSD1 EEIG1 SPEN UGT2B15 NOMO3 JMJD1C SEMA3F TAF3 NBL1 CEP68 C1orf210 DOP1B TSC2 LSR PARP12 OTOG NPTX1 TPRN HID1 DPYSL4 PALD1 MAML3 SEC11C WDSUB1 RNF208 TTC13 PLK5 SEMA3A SLC25A4 CLDN4 WRAP73 ANO7 GOLPH3 ARHGEF16 SLC68A1 FBRSL1 USP36 TMEM184A PDCD2 TMEM129 NAPRT PCSK1 CCDC93 PSME1 RNF223 UBXN2B GRAMD4 CDC14B SH3GLB1 SH3YL1 ASTL LBR RNFT2 AHRR SH3BGRL2 BCAR3 TM7SF3 ZBTB7B ATF5 RAB3IP FOXN1 MMP15 MYH13 PABPC1L FGFRL1 KLF2 EXOC6 NPIPA8 GSE1 INTS9 PMEPA1 ADGRB1 LRRC8B GAB2 SYNGR2 ATXN1 SLC6A7 VPS26C SLC16A3 GADD45B GDF2 PPM1K DMRTB1 NPEPPS NUDT14 FKBP10 VPREB1 THEM6 TMEM165 CFAP20 UACA ACTR6 GRM4 SIGIRR ZNF554 MTA1 MAPK13 MYRIP CRB3 NSG2 SPMIP1 OCLN PRR15L CHD7 LIMA1 RALGPS1 NOXA1 CCND1 EPHB3 DMXL1 CRELD1 BMP8A PRPH PPARA MAN2A2 SSX2IP TRAF3IP2 KLF5 ATAD2 ULK3 PEX10 SLC6A18 NADK IL17C CLDN7 NFIX MSANTD1 PRKAG2 ID1 TXNL4A NDUFAF8 ELF3 ZNF367 GRB7 NUP210 FAM171A1 PNMA6E CANT1 ZNF341 SNTB1 OVOL2 CAST NOMO1 SLC22A23 DYRK1B RBCK1 FA2H ASPHD2 DISP2 NDC1 NSMF POLRMT SCARF1 SULT2B1 ONECUT3 CYBC1 AKNAD1 PKM PADI2 USP48 TRIM2 ATP10B ATP6V1C2 EIF4EBP1 EXOC3 CERK MARCHF6 NPDC1 TRAM2 CACHD1 PARD3B SPIRE2 LAMA5 FHIT DAG1 TSNARE1 B3GNT2 TRAPPC9 NOTCH3 DAPK3 PTK6 MAPRE2 GPR137B TTLL10 QTGAL PGM3 PKN1 EPS15 C1orf159 MED13 TM7SF2 AGPAT2 RAB40C STRBP B4GALNT4 DPP7 EPPK1 ARHGEF10 PARD6B SFT2D2 SPINT2 NOMO2 KDF1 TRPC3 POLR2J3 KDM8 NECAB2 IL17D SLC12A7 NPIPB6 TFDP1 MAP3K11 ABCA3 MAP3K21 TMC4 GRB2 CDH1 SH3GL1 SLURP1 SMOC2 TMEM106C FBP1 SP9 SCRIB MKRN1 C20orf144 NFATC4 IL15RA LCN12 MAPK9 ACTG1 METTL21A FGD4 GAS2L3 TUFT1 TJP2 ATG4D HES1 VIL1 SERPINB1 MGAT1 SNX8 WWC1 LRRIQ4 TXNDC12 TFAP2A ITGB4 TMEM80 ZBTB7A LRRC75A ME3 COQ7 BSPRY LPCAT1 SPPL2B KISS1R IRF7 SNX9 HOXB9 CORO1A ZCCHC3 CRTC1 UBE2J2 TRIT1 TRMT44 PGAM5 MYT1 UQCRHL MFSD6 SIM2 HUNK MYO5B PPP1R37 NCOR2 PDE6B PICK1 POLR2J2 BICDL1 NELFA TEX44 DGKD TSTD1 ZMIZ2 SCART1 MAL2 CKMT2 EMX1 PRR27 MICALL2 LIPC ANTKMT NPIPB9 PTPRE MCM9 GPC1 GSK3A SMPD3 ID3 STK24 SLC25A51 DBN1 MSMP CRELD2 ZDHHC14 CXADR MYH14 C1QL2 FRMD1 LRG1 LRATD2 GCA WNT10A KRT19 IER5L PGD PADI3 UBE2D4 GLI4 MAPK11 MRPS23 ASS1 ZSCAN16 ESRP1 PLA2G3 SYT8 JUP TCF7 GRTP1 GLDC AXIN2 SEL1L3 GALNT7 SPINK4 TUBB CAPZB PLEC KMT2A MT2A SEC16A BAIAP3 C11orf52 KLHL36 KSR2 GMCL1 ZFYVE28 LHFPL7
